Paper: PMC10210430
Gene lists read by software from the paper's tables and supplementary files (Rummagene). Names were converted to human gene symbols, whatever the organism studied; row order is not kept.

Column: 12920_2023_1553_MOESM5_ESM.xlsx-metabolism_diff-Unnamed_0
Caption: Supplementary Material 5
Genes (220): HSD3B7, PPP1CA, SLC44A3, SPTLC3, CD36, INSR, AKR1C2, MED27, HPGDS, MIF, PLEKHA5, DLD, PDHB, ACACB, PTPN11, INPP5D, ABCC1, PIP4K2B, AGT, ALDH9A1, LDHA, PLA2G15, SMPD4, RAB14, ACOX2, HSD17B4, HSDL2, NCEH1, FAR2, TRADD, PRKAA2, DEGS1, TBXAS1, GNAI2, PLPP1, LPL, GLTP, NCOA1, RAP1GDS1, COMT, YWHAH, PCYT1A, NFKB1, CRAT, PLA2G5, GPD2, MED31, SLC27A4, HSD17B12, ALAS1, ENPP2, G6PC3, CYP1B1, SMPD3, ETFDH, PRKAG1, INSIG1, AGPAT3, ORMDL2, PAFAH1B1, PTGS1, CYP7B1, MTMR10, PON2, HMGCL, GLIPR1, NFKBIA, PLPP3, GPAT2, DECR1, DLST, SEC24D, RUFY1, AHR, INPP4A, SOAT1, CSNK2A2, FITM2, PNPLA3, PIK3C2B, HADHB, PIK3CG, UGDH, ELOVL6, NPC1, TXNRD1, PON3, ALDH1A1, SUCLA2, HACD1, S100A10, PHYH, ARSB, CPNE3, PTPMT1, ECI2, ACADVL, AADAT, RAN, AKR1C3, SAR1B, LGALS1, MDH1, IDH1, AQP7, SORBS1, PRKD3, LTA4H, SYNJ2, OSBPL3, PLBD1, LPCAT3, ACAT2, ABCB4, UROD, SLC44A5, PPP1CC, ALOX5AP, GBA1, PPM1L, ARF3, PRKD1, CCNC, ACOT13, IDH3B, TSPO, PLIN2, ALDH1B1, PCYT2, HSD17B3, MED6, ELOVL1, GRHPR, ADCY7, PLA2G7, AKR1C1, NR1H2, UROS, DGKD, FH, PTGES3, CPT1A, ECHS1, PRKAA1, VDAC3, PTGIS, DGKA, SEC23A, ACSS1, FIG4, ABHD5, PCBD1, PLIN3, CHKA, HCCS, GPX4, GPX1, IDI1, TNFRSF21, UGCG, ANKRD1, CTSA, ACLY, SERINC1, AKR1B1, SDHA, SLC25A1, CHPT1, NDUFAB1, METAP1, CDK8, PTGR1, FHL2, ACO2, ARV1, MYLIP, ODC1, MGLL, ECI1, GNPAT, APOC1, HADHA, LIPI, PI4K2A, HSP90AA1, ARF1, PIKFYVE, LPCAT4, ESYT1, STS, SPTLC2, GPX8, NTHL1, SUCLG2, CUBN, APEX1, CAV1, NCOR1, ILK, PNPLA6, CYP51A1, HSD17B13, VDAC2, PHOSPHO1, CDIPT, ALDH3B1, ALDH7A1, HSPH1, ACSL4, SMPD1, MCAT, PLD1, ALOX5, GLB1L, GOT2, LSS, ACAT1, ARSJ, MMP1, CARM1

Column: 12920_2023_1553_MOESM6_ESM.xlsx-corResult-lipid_metabolism-related_genes
Caption: Supplementary Material 6
Genes (182): PNPLA6, YWHAH, UGCG, SEC23A, PRKD1, CDIPT, TRADD, SAR1B, AGPAT3, PDHB, PIK3CG, NCOR1, TBXAS1, ACACB, PHYH, LPCAT4, MIF, AKR1B1, NPC1, S100A10, ARF1, VDAC3, ETFDH, PLA2G7, NTHL1, ARF3, ALDH7A1, HCCS, IDH1, APEX1, AKR1C3, FIG4, INPP5D, SYNJ2, DGKD, SPTLC3, RUFY1, CDK8, ACLY, FH, SMPD1, CYP51A1, ACOX2, METAP1, MYLIP, PTGS1, GLTP, ACAT1, PIKFYVE, PIP4K2B, ACO2, ACAT2, PRKAA2, SORBS1, CPT1A, PTPN11, NCOA1, UROD, ABHD5, PLD1, CHPT1, ILK, COMT, ELOVL1, GRHPR, PAFAH1B1, SOAT1, PCYT1A, ODC1, APOC1, SPTLC2, CTSA, RAB14, MED27, HADHB, DEGS1, PRKAA1, SDHA, IDH3B, DLST, PTGIS, IDI1, PTGES3, PON2, ALDH1B1, NFKB1, NDUFAB1, LSS, CD36, MGLL, PLIN3, ABCB4, ALAS1, GLB1L, RAP1GDS1, MTMR10, SUCLA2, HSD17B12, FHL2, LDHA, ALDH9A1, CPNE3, GBA1, AHR, VDAC2, GNPAT, AKR1C1, PI4K2A, HADHA, ECHS1, CRAT, MCAT, PLIN2, ELOVL6, HPGDS, MMP1, SMPD3, INPP4A, ESYT1, ARSJ, ARSB, CARM1, LGALS1, NR1H2, PLA2G5, NFKBIA, MED31, GOT2, GPD2, UROS, CAV1, MED6, PLEKHA5, PCBD1, TSPO, ANKRD1, HSD17B4, STS, HSDL2, CUBN, HSPH1, ECI2, ACOT13, ABCC1, GPX1, PRKAG1, INSIG1, PPP1CC, SUCLG2, SEC24D, LPCAT3, PON3, OSBPL3, CSNK2A2, MDH1, TNFRSF21, ACSL4, HSP90AA1, SERINC1, AKR1C2, DGKA, DLD, ALDH3B1, AQP7, HMGCL, PRKD3, PPP1CA, CYP7B1, TXNRD1, ADCY7, FAR2, CCNC, HSD17B3, INSR, GLIPR1, PNPLA3, ORMDL2, UGDH, GNAI2, RAN, CHKA, PIK3C2B

Column: 12920_2023_1553_MOESM4_ESM.xlsx-detail-Gene
Caption: the infiltration of immune cells in the risk groups were then analyzed (Supplementary Table **S4**)  Supplementary Material 4
Genes (19): ACOT2, HMGCL, CYP3A7-CYP3A51P, AGK, ACHE, NPC2, ACSL1, AKR1A1, AKT3, ACAA2, PLA2G4B, AGPAT1, AADAT, NR1H3, SPTLC1, CEL, ABHD3, AACS, ACOT8

Column: 12920_2023_1553_MOESM4_ESM.xlsx-detail-Unnamed_3
Caption: the infiltration of immune cells in the risk groups were then analyzed (Supplementary Table **S4**)  Supplementary Material 4
Genes (24): ACAA1, AGPAT2, HMGCS1, LPCAT3, CPT1C, CYP46A1, CAMKK2, ABHD4, ABCA1, PTGES3, ACOT2, EBP, PLAAT3, UGT2B11, ACOT7, CERS1, ACSL3, ADCY1, ECI2, AGPAT1, CEPT1, SORBS1, CETP, ADPRM

Column: 12920_2023_1553_MOESM4_ESM.xlsx-detail-Unnamed_4
Caption: the infiltration of immune cells in the risk groups were then analyzed (Supplementary Table **S4**)  Supplementary Material 4
Genes (22): AGPAT1, PPARGC1A, NEU3, ABCB11, CEPT1, STARD3, ACSL4, CEL, ACHE, UGT2A1, HMGCS2, ADH1A, CPT1A, CYP2R1, ADCY2, ACAA2, PLAAT3, SLC27A5, PLA2G4E, AGPAT2, ACOT7, ACOT4

Column: 12920_2023_1553_MOESM4_ESM.xlsx-detail-Unnamed_5
Caption: the infiltration of immune cells in the risk groups were then analyzed (Supplementary Table **S4**)  Supplementary Material 4
Genes (23): SLC27A4, CDS1, CPT1B, CYP24A1, AGPAT2, CYP4F8, ADH1B, AKR1C4, THEM4, ABCB4, OSBPL5, PLD4, CHUK, CEL, ACADL, CGA, AGPAT3, DEGS2, ACAT1, HACD2, FASN, ACP6, PLB1

Column: 12920_2023_1553_MOESM4_ESM.xlsx-detail-Unnamed_6
Caption: the infiltration of immune cells in the risk groups were then analyzed (Supplementary Table **S4**)  Supplementary Material 4
Genes (25): ACOT4, CPT2, PLA2G4E, ACSBG1, PEMT, AGK, AGPAT3, AGPAT4, ACADM, MGLL, CYP2U1, ACAA1, COMT, CYP1A2, ADH1C, CYP27B1, CPT1C, ACAT2, SLC27A2, CYP7A1, ADCY3, CLPS, ABCC1, ACER1, PLA2G4F

Column: 12920_2023_1553_MOESM4_ESM.xlsx-detail-Unnamed_7
Caption: the infiltration of immune cells in the risk groups were then analyzed (Supplementary Table **S4**)  Supplementary Material 4
Genes (25): CPT1C, ENPP6, ABCA1, APOA5, MOGAT1, OXCT1, ECHS1, AGPAT4, ADCY5, PLA2G2D, CYP8B1, CYP51A1, ABCC3, CYP1A1, ACADS, AGPAT1, NEU4, PLA2G4E, CDIPT, CPT1A, CYP2C19, ACSL6, CYP27A1, HADHA, AKR1A1

Column: 12920_2023_1553_MOESM4_ESM.xlsx-detail-Unnamed_8
Caption: the infiltration of immune cells in the risk groups were then analyzed (Supplementary Table **S4**)  Supplementary Material 4
Genes (26): ACADVL, PLAAT3, AGPAT2, EHHADH, CYP1A2, CYP27A1, CPT1B, PLIN2, HMGCLL1, MCAT, CDIPT, LYPLA1, PNLIPRP3, FABP1, HACD2, SGPP2, ABCA1, ADH4, PLA2G4D, DHCR7, PRXL2B, FADS1, PLB1, ABCD1, AKR1B1, CYP2C8

Column: 12920_2023_1553_MOESM4_ESM.xlsx-detail-Unnamed_9
Caption: the infiltration of immune cells in the risk groups were then analyzed (Supplementary Table **S4**)  Supplementary Material 4
Genes (26): AMACR, ACACA, ACAT2, PCSK9, HACD2, HACD4, MBOAT2, THEM5, CPT1C, DHCR24, CYP2C9, AGPAT3, AGRP, ADH5, BDH2, PLD3, FABP2, ADCY6, SGMS2, ALDH1B1, CDS1, AGPAT1, ACAA1, ABHD3, CYP1B1, PLB1

Column: 12920_2023_1553_MOESM4_ESM.xlsx-detail-Unnamed_10
Caption: the infiltration of immune cells in the risk groups were then analyzed (Supplementary Table **S4**)  Supplementary Material 4
Genes (26): LDLRAP1, HADHA, ABHD4, CYP2E1, ALDH2, CPT1A, LPCAT4, CYP3A7, CERS3, GLYCTK, PLA2G2E, BDH1, ACOX1, ACO2, AKT1, ACSL1, AGPAT4, ADH6, ADCY7, FDFT1, CDS2, ACACB, HSD17B4, AGPAT2, PLA2G2D, CYP2B6

Column: 12920_2023_1553_MOESM4_ESM.xlsx-detail-Unnamed_11
Caption: the infiltration of immune cells in the risk groups were then analyzed (Supplementary Table **S4**)  Supplementary Material 4
Genes (26): ABHD5, CHAT, HSD17B12, OXCT2, ACSL5, HADHB, GPAT4, CPT1B, CYP39A1, ADH7, KDSR, LIPA, CYP2C19, PLA2G2C, PNPLA6, CYP2E1, CYP2J2, GOT2, MGLL, ALDH3A2, TMEM86B, AKT2, ANGPTL3, ACOT2, ACSL3, AGPAT5

Column: 12920_2023_1553_MOESM4_ESM.xlsx-detail-Unnamed_12
Caption: the infiltration of immune cells in the risk groups were then analyzed (Supplementary Table **S4**)  Supplementary Material 4
Genes (23): ACOT8, HACD3, HADH, ACSL4, DGKK, OXSM, ALPI, LSS, CHAT, ACSL1, NPC1L1, PLA2G4F, CPT2, PLA2G3, CHKA, CYP2C8, MYLIP, ALDH7A1, CYP3A4, BAAT, CPT1A, CERS6, ADCY8

Column: 12920_2023_1553_MOESM4_ESM.xlsx-detail-Unnamed_13
Caption: the infiltration of immune cells in the risk groups were then analyzed (Supplementary Table **S4**)  Supplementary Material 4
Genes (23): OLAH, CPT1B, ACOX1, CHKB, GALC, PLA2G2D, ACSL3, ADCY9, PLAAT3, CYP7A1, GPAT2, ALDH9A1, HACD4, ALOX15, CYP2C9, NSDHL, PLA2G2E, ELOVL2, SCP2, CYP3A5, APOA1, FASN, ARF1

Column: 12920_2023_1553_MOESM4_ESM.xlsx-detail-Unnamed_14
Caption: the infiltration of immune cells in the risk groups were then analyzed (Supplementary Table **S4**)  Supplementary Material 4
Genes (25): PLA2G4D, CYP8B1, HSD17B7, APOA1, ADORA1, CYP2E1, CHPT1, ACSBG2, PECR, ACSL4, CPT2, SGMS1, PLA2G1B, ACAA1, ACSBG1, MBOAT1, AWAT2, APOA2, CHKA, ACSL1, AKR1D1, ARF3, PLA2G4F, CYP7A1, MECR

Column: 12920_2023_1553_MOESM4_ESM.xlsx-detail-Unnamed_15
Caption: the infiltration of immune cells in the risk groups were then analyzed (Supplementary Table **S4**)  Supplementary Material 4
Genes (23): GBA1, CYP11A1, HSD17B12, CYP4A11, ACAA2, MSMO1, CYP27A1, DGKA, CYP2J2, GDPD1, PLA2G2D, BAAT, CHKB, APOA4, CEL, ACSL4, ACSL6, ACSBG1, CRLS1, ADRB1, PLA2G2A, AWAT2, HSD3B7

Column: 12920_2023_1553_MOESM4_ESM.xlsx-detail-Unnamed_16
Caption: the infiltration of immune cells in the risk groups were then analyzed (Supplementary Table **S4**)  Supplementary Material 4
Genes (23): HACD3, CYP4A11, ACSL6, DGKA, PLA2G2E, ACOX2, DGKB, LYPLA2, CYP11B1, APOB, ECI1, ACSL5, MCAT, ADRB2, GLA, DGAT1, PLA2G4D, PLA2G4A, BCHE, SC5D, DBI, ELOVL5, ACACA

Column: 12920_2023_1553_MOESM4_ESM.xlsx-detail-Unnamed_17
Caption: the infiltration of immune cells in the risk groups were then analyzed (Supplementary Table **S4**)  Supplementary Material 4
Genes (24): PLD4, ACSM3, DGAT2, MOGAT3, EPHX2, CYP11B2, ACACB, ADRB3, EHHADH, ELOVL2, BMX, PLA2G2C, APOC1, SCD, CH25H, SOAT1, DGKB, DGKG, ACAA1, ECHS1, MTOR, PLA2G2E, PLA2G5, GLB1

Column: 12920_2023_1553_MOESM4_ESM.xlsx-detail-Unnamed_18
Caption: the infiltration of immune cells in the risk groups were then analyzed (Supplementary Table **S4**)  Supplementary Material 4
Genes (24): ACOT1, PLA2G4E, CERS2, DGKD, CDIPT, CYP17A1, ALOX12, ADCY4, CYP7B1, PLA2G2C, ACAD10, ACSS1, SQLE, HADHA, ACAT2, PPT1, DGKA, DGKH, EHHADH, APOC2, PAFAH1B1, FABP4, PLA2G2F, G6PC1

Column: 12920_2023_1553_MOESM4_ESM.xlsx-detail-Unnamed_19
Caption: the infiltration of immune cells in the risk groups were then analyzed (Supplementary Table **S4**)  Supplementary Material 4
Genes (22): DGKQ, DGKB, ALDH2, FABP1, DGKE, ENPP7, ADH1C, APOC3, ALOX5, HADHB, PLA2G2C, ACACB, CDS1, PLA2G3, ELOVL5, CYP19A1, ACAD11, MBOAT2, AKT1, ELOVL6, TM7SF2, PLA2G12A

Column: 12920_2023_1553_MOESM4_ESM.xlsx-detail-Unnamed_20
Caption: the infiltration of immune cells in the risk groups were then analyzed (Supplementary Table **S4**)  Supplementary Material 4
Genes (23): CDS2, FABP2, APOE, PLPP4, MTTP, DGKG, ACER2, PLA2G1B, ACOT1, ACOX3, SOAT2, DGKD, AKT2, PAFAH1B2, SCD5, CYP21A2, GPAT4, HADH, ACADL, ADH7, IKBKB, ACSL1, ALOX12B

Column: 12920_2023_1553_MOESM4_ESM.xlsx-detail-Unnamed_21
Caption: the infiltration of immune cells in the risk groups were then analyzed (Supplementary Table **S4**)  Supplementary Material 4
Genes (22): FABP4, DGKH, ALOX15, PLA2G2A, PLA2G3, PAFAH1B3, CEPT1, PLA2G6, DGKE, IRS1, ACACA, ALDH2, ELOVL1, APOH, FABP3, ACOX3, ACADM, ARSA, AKR1C1, DGKK, ACSL3, ADIPOR2

Column: 12920_2023_1553_MOESM4_ESM.xlsx-detail-Unnamed_22
Caption: the infiltration of immune cells in the risk groups were then analyzed (Supplementary Table **S4**)  Supplementary Material 4
Genes (22): PLA2G10, HACD1, DGKG, PAFAH2, GNAI1, ADSL, PLA2G1B, ALOX15B, ELOVL4, GPAT2, FABP5, ACADL, DGKI, CHAT, LCAT, AKR1C2, JAK2, PLA2G4A, ALDH1B1, ACADS, ACSL4, ASAH1

Column: 12920_2023_1553_MOESM4_ESM.xlsx-detail-Unnamed_23
Caption: the infiltration of immune cells in the risk groups were then analyzed (Supplementary Table **S4**)  Supplementary Material 4
Genes (22): FABP6, ACADM, PLA2G2A, NEU1, LEP, ALAD, PLA2G4F, LDLR, ALDH9A1, GNAI2, ENPP2, PLA2G12B, CHKA, DGKH, FADS2, PLB1, DGKQ, LRTOMT, ACADVL, ALDH1B1, ELOVL6, PLA2G5

Column: 12920_2023_1553_MOESM4_ESM.xlsx-detail-Unnamed_24
Caption: the infiltration of immune cells in the risk groups were then analyzed (Supplementary Table **S4**)  Supplementary Material 4
Genes (22): GPX6, ACAT1, GNAI3, ALDH1A1, LEPR, PLA2G1B, ACADS, PLA2G5, NEU2, PLA2G2F, ALDH9A1, DGKZ, TECR, LIPA, PLA2G4C, ALDH3A2, HSD3B1, DGKI, CHKB, ELOVL7, MBOAT1, FABP7

Column: 12920_2023_1553_MOESM4_ESM.xlsx-detail-Unnamed_25
Caption: the infiltration of immune cells in the risk groups were then analyzed (Supplementary Table **S4**)  Supplementary Material 4
Genes (21): HSD3B2, LIPC, ALDH3A1, PLA2G12A, GNAS, DGKQ, ACAT2, ACSL1, CHPT1, JMJD7-PLA2G4B, ELOVL3, ACADSB, PLA2G2D, ALDH3A2, ETNK1, DGKA, NFKB1, PLA2G2A, AKR1B1, PNLIP, SPTLC3

Column: 12920_2023_1553_MOESM4_ESM.xlsx-detail-Unnamed_26
Caption: the infiltration of immune cells in the risk groups were then analyzed (Supplementary Table **S4**)  Supplementary Material 4
Genes (21): ACADVL, ACSBG1, PLA2G6, CPNE1, NFKBIA, ETNK2, PNLIPRP1, ACBD4, DGKB, ALDH3A2, PLA2G4A, ACSL3, ACER3, LPIN1, LPA, HACD1, INS, HSD11B1, DGKZ, GGT1, FADS2

Column: 12920_2023_1553_MOESM4_ESM.xlsx-detail-Unnamed_27
Caption: the infiltration of immune cells in the risk groups were then analyzed (Supplementary Table **S4**)  Supplementary Material 4
Genes (20): DGKG, PLA2G5, PPT2, ACSL4, NFKBIB, LCLAT1, ACSL6, CPNE3, ACBD5, SMPD3, PNLIPRP2, ACAT1, GNPAT, PLA2G10, GGT5, GK, HSD11B2, LPL, ALDH9A1, AQP7

Column: 12920_2023_1553_MOESM4_ESM.xlsx-detail-Unnamed_28
Caption: the infiltration of immune cells in the risk groups were then analyzed (Supplementary Table **S4**)  Supplementary Material 4
Genes (20): ACBD6, SMPD4, GCDH, DGKH, LRP1, PLA2G12B, ACAT2, GPAM, CPNE6, HPGDS, ACSBG1, TECR, TKFC, GK2, ALDOA, PLD1, INSR, NFKBIE, HSD17B1, ABCG5

Column: 12920_2023_1553_MOESM4_ESM.xlsx-detail-Unnamed_29
Caption: the infiltration of immune cells in the risk groups were then analyzed (Supplementary Table **S4**)  Supplementary Material 4
Genes (19): ACBD7, CYP4A22, FADS1, ACSL6, PLD2, CPNE7, DGKQ, HSD17B3, GPAT2, PLA2G4D, LRP2, GLA, NPY, GK, PLA2G4C, AOC3, IRS1, ASAH2, ABCG8

Column: 12920_2023_1553_MOESM4_ESM.xlsx-detail-Unnamed_30
Caption: the infiltration of immune cells in the risk groups were then analyzed (Supplementary Table **S4**)  Supplementary Material 4
Genes (19): LIPE, PHOSPHO1, GK2, GPAT3, ACAA1, CRLS1, GLYCTK, LPCAT2, APEX1, SPHK2, HACD4, HSD17B2, LRPAP1, JMJD7-PLA2G4B, PLA2G2F, PCK1, GPX1, ACER1, GK

Column: 12920_2023_1553_MOESM4_ESM.xlsx-detail-Unnamed_31
Caption: the infiltration of immune cells in the risk groups were then analyzed (Supplementary Table **S4**)  Supplementary Material 4
Genes (18): NPC1, GLA, CSNK2A1, GPAT4, GBA2, HADHA, STS, GPAM, CHPT1, ACER2, MOGAT2, GK2, PCK2, ACOX1, GPX2, PLPP4, NPY, AQP7

Column: 12920_2023_1553_MOESM4_ESM.xlsx-detail-Unnamed_32
Caption: the infiltration of immune cells in the risk groups were then analyzed (Supplementary Table **S4**)  Supplementary Material 4
Genes (18): ANGPTL4, MECR, HSD17B12, GPX3, ACER3, GPAT2, AUH, GPD1L, CSNK2A2, MOGAT3, PLA2G12A, PLA2G2F, HADHB, GPD1, NPR1, CERK, SLC27A6, ADIPOR1

Column: 12920_2023_1553_MOESM4_ESM.xlsx-detail-Unnamed_33
Caption: the infiltration of immune cells in the risk groups were then analyzed (Supplementary Table **S4**)  Supplementary Material 4
Genes (18): CSNK2B, HSD17B7, ACHE, HSD17B12, PLTP, BCKDHB, PLA2G10, LPIN1, SMPD1, NPY1R, ACAA1, GPX5, UGT8, PRKAG2, GPAT3, HADH, LIPC, GPD1L

Column: 12920_2023_1553_MOESM4_ESM.xlsx-detail-Unnamed_34
Caption: the infiltration of immune cells in the risk groups were then analyzed (Supplementary Table **S4**)  Supplementary Material 4
Genes (18): GPAT4, ABHD5, UGT2B28, BLVRA, PLD3, LPL, GDPD3, ACADL, ACLY, GPD2, SMPD2, HACD3, DDHD1, HMGCS2, ACSL5, GPX7, ANGPTL8, PLA2G12B

Column: 12920_2023_1553_MOESM4_ESM.xlsx-detail-Unnamed_35
Caption: the infiltration of immune cells in the risk groups were then analyzed (Supplementary Table **S4**)  Supplementary Material 4
Genes (18): UGCG, ACSL5, ALDH7A1, DGAT2, DDHD2, PDE3B, ACADL, PLA2G7, PLA2G2E, ACADM, JMJD7-PLA2G4B, PLA2G15, UGT1A10, PRKAG3, BMPR1B, ACOT1, NCEH1, LCLAT1

Column: 12920_2023_1553_MOESM4_ESM.xlsx-detail-Unnamed_36
Caption: the infiltration of immune cells in the risk groups were then analyzed (Supplementary Table **S4**)  Supplementary Material 4
Genes (18): ELOVL2, BPHL, PNLIP, LPCAT1, PISD, PLA2G2C, ACOT11, ACADS, UGT1A8, UGT8, DGAT1, LCAT, POMC, LIPC, APOA1, SORT1, PIK3CA, LIPF

Column: 12920_2023_1553_MOESM4_ESM.xlsx-detail-Unnamed_37
Caption: the infiltration of immune cells in the risk groups were then analyzed (Supplementary Table **S4**)  Supplementary Material 4
Genes (17): ABCG5, LCLAT1, PPARA, UGT1A7, LTA4H, APOA2, CERS4, PLPP1, PIK3CB, PLA2G12A, ACOT12, OXSM, CA2, LIPF, ACADSB, PNLIPRP1, DGAT2

Column: 12920_2023_1553_MOESM4_ESM.xlsx-detail-Unnamed_38
Caption: the infiltration of immune cells in the risk groups were then analyzed (Supplementary Table **S4**)  Supplementary Material 4
Genes (18): ABCG8, UGT1A6, PLA2G6, SGPP1, ACADVL, PLPP2, DGAT2L6, PIK3CD, PPT1, CA4, PNLIPRP2, ACOT13, LIPG, LPCAT1, CYP4F3, PRKAA1, ACADM, LPCAT4

Column: 12920_2023_1553_MOESM4_ESM.xlsx-detail-Unnamed_39
Caption: the infiltration of immune cells in the risk groups were then analyzed (Supplementary Table **S4**)  Supplementary Material 4
Genes (18): CA6, PRKAA2, PECR, PLA2G4F, LTC4S, ACOT2, PLA2G10, PLPP3, LPCAT2, APOC3, PIK3R1, ENPP6, ACAT1, DEGS1, AGPAT5, SOAT1, UGT1A5, LPL

Column: 12920_2023_1553_MOESM4_ESM.xlsx-detail-Unnamed_40
Caption: the infiltration of immune cells in the risk groups were then analyzed (Supplementary Table **S4**)  Supplementary Material 4
Genes (18): ELOVL5, LPCAT3, PLA2G2D, AGK, ETNK1, STAR, MBOAT1, PIK3R2, PLA2G12B, GPX8, DGAT1, ILK, CBR1, UGT1A9, ACAT2, PRKAB1, PLPP1, ACOT4

Column: 12920_2023_1553_MOESM4_ESM.xlsx-detail-Unnamed_41
Caption: the infiltration of immune cells in the risk groups were then analyzed (Supplementary Table **S4**)  Supplementary Material 4
Genes (18): AQP7, UGT1A4, GPD1, SCD, TSPO, ALDH7A1, LPCAT4, PLIN1, CBR3, CD36, AGPS, PLPP2, PLA2G3, AGPAT3, ETNK2, PRKAB2, ACOT6, MBOAT2

Column: 12920_2023_1553_MOESM4_ESM.xlsx-detail-Unnamed_42
Caption: the infiltration of immune cells in the risk groups were then analyzed (Supplementary Table **S4**)  Supplementary Material 4
Genes (18): LPGAT1, ACOT7, VDAC1, PRKACA, ELOVL6, SCARB1, PLPP3, MGLL, UGT1A1, ACOX1, ETNPPL, PLA2G1B, GPD2, MIX23, PRKAG1, AGPAT4, SELENOI, SLC27A1

Column: 12920_2023_1553_MOESM4_ESM.xlsx-detail-Unnamed_43
Caption: the infiltration of immune cells in the risk groups were then analyzed (Supplementary Table **S4**)  Supplementary Material 4
Genes (17): LPL, PLPP1, UGT1A3, CD1D, SCD5, ACOT8, PRKACB, LYPLA1, PLA2G2A, PLA2G4D, AKR1B10, SPHK1, PLA2G4C, FIG4, PRKCQ, VDAC2, ACSL5

Column: 12920_2023_1553_MOESM4_ESM.xlsx-detail-Unnamed_44
Caption: the infiltration of immune cells in the risk groups were then analyzed (Supplementary Table **S4**)  Supplementary Material 4
Genes (16): GDE1, PLPP2, SGPL1, PLA2G4A, ME1, CD36, VDAC3, PRKACG, PLPP1, PNPLA2, UGT2A2, PLA2G2E, ACSBG2, LYPLA2, MAPK8, ACOT9

Column: 12920_2023_1553_MOESM4_ESM.xlsx-detail-Unnamed_45
Caption: the infiltration of immune cells in the risk groups were then analyzed (Supplementary Table **S4**)  Supplementary Material 4
Genes (16): SRD5A1, CEL, SOAT2, MBOAT1, ACOX3, PRKG1, GPAM, MAPK9, GDPD1, MMP1, CERS5, PLA2G5, PNPLA7, ACOX1, PLPP3, PLPP2

Column: 12920_2023_1553_MOESM4_ESM.xlsx-detail-Unnamed_46
Caption: the infiltration of immune cells in the risk groups were then analyzed (Supplementary Table **S4**)  Supplementary Material 4
Genes (16): B4GALT6, ACOX2, PNLIP, PLIN5, PLPP3, PLA2G2C, LPIN3, GDPD3, MAPK10, SRD5A2, CIDEA, HACD1, ABCB11, PTGDS, MBOAT2, PRKG2

Column: 12920_2023_1553_MOESM4_ESM.xlsx-detail-Unnamed_47
Caption: the infiltration of immune cells in the risk groups were then analyzed (Supplementary Table **S4**)  Supplementary Material 4
Genes (16): PNLIPRP1, PTGIS, ACOX3, GAL3ST1, MBOAT7, PNPLA2, GDPD5, MOGAT2, PTPN11, AKR1D1, JMJD7-PLA2G4B, PPT2, CPOX, LCAT, OLR1, VAPB

Column: 12920_2023_1553_MOESM4_ESM.xlsx-detail-Unnamed_48
Caption: the infiltration of immune cells in the risk groups were then analyzed (Supplementary Table **S4**)  Supplementary Material 4
Genes (16): SPTLC2, GNPAT, CPT1A, GAL3ST1, PTGER3, PNPLA3, PTGS1, ACHE, VAPA, SULT1E1, PCYT1A, G6PC2, PNLIPRP2, ACOXL, FADS2, ACOX1

Column: 12920_2023_1553_MOESM4_ESM.xlsx-detail-Unnamed_49
Caption: the infiltration of immune cells in the risk groups were then analyzed (Supplementary Table **S4**)  Supplementary Material 4
Genes (14): PLPP5, CPT2, PTGS1, TECR, SULT2B1, PLA2G3, PCK1, PCYT1B, PNPLA3, LIPG, PTGS2, GPAM, ACP6, RELA

Column: 12920_2023_1553_MOESM4_ESM.xlsx-detail-Unnamed_50
Caption: the infiltration of immune cells in the risk groups were then analyzed (Supplementary Table **S4**)  Supplementary Material 4
Genes (13): RXRA, PCYT2, ACSBG1, TKFC, GPAT2, PTGS2, UGT2B4, PCYT1A, PCK2, DGAT2, PLA2G2F, CRAT, CD36

Column: 12920_2023_1553_MOESM4_ESM.xlsx-detail-Unnamed_51
Caption: the infiltration of immune cells in the risk groups were then analyzed (Supplementary Table **S4**)  Supplementary Material 4
Genes (11): PLA2G1B, PEMT, ANGPTL4, CRYZ, SCARB1, RXRB, TSHB, GPAT3, TBXAS1, UGT2B7, ACSBG2

Column: 12920_2023_1553_MOESM4_ESM.xlsx-detail-Unnamed_52
Caption: the infiltration of immune cells in the risk groups were then analyzed (Supplementary Table **S4**)  Supplementary Material 4
Genes (11): PDPK1, CYP1A1, GPAT4, UGT2B10, LIPF, ACSF2, PTGES2, PGS1, TSHR, PLA2G2A, RXRG

Column: 12920_2023_1553_MOESM4_ESM.xlsx-detail-Unnamed_53
Caption: the infiltration of immune cells in the risk groups were then analyzed (Supplementary Table **S4**)  Supplementary Material 4
Genes (11): DGKZ, PLA2G12A, PLA2G4A, UGT2B15, PHOSPHO1, ACSL5, ACSF3, GPCPD1, CYP4A11, IRS4, SLC2A1

Column: 12920_2023_1553_MOESM4_ESM.xlsx-detail-Unnamed_54
Caption: the infiltration of immune cells in the risk groups were then analyzed (Supplementary Table **S4**)  Supplementary Material 4
Genes (11): ACSL1, GPD1, PLA2G5, PLIN1, PIK3R3, SLC2A4, PISD, CYP4A22, PLA2G6, UGT2B17, DGKE

Column: 12920_2023_1553_MOESM4_ESM.xlsx-detail-Unnamed_55
Caption: the infiltration of immune cells in the risk groups were then analyzed (Supplementary Table **S4**)  Supplementary Material 4
Genes (10): IRS2, PLTP, GPD1L, DGKD, D2HGDH, HSD17B8, ACSL3, STAT3, PLD1, PLA2G10

Column: 12920_2023_1553_MOESM4_ESM.xlsx-detail-Unnamed_56
Caption: the infiltration of immune cells in the risk groups were then analyzed (Supplementary Table **S4**)  Supplementary Material 4
Genes (10): GPD2, SRD5A3, PLA2G12A, ACSL4, DECR1, PLA2G12B, PLPP1, PPARA, STK11, PLD2

Column: 12920_2023_1553_MOESM4_ESM.xlsx-detail-Unnamed_57
Caption: the infiltration of immune cells in the risk groups were then analyzed (Supplementary Table **S4**)  Supplementary Material 4
Genes (10): ACSL5, CRLS1, CYP4F2, PLA2G12B, PPARD, TNF, DHCR24, UGT2A3, HADHA, PLPP2

Column: 12920_2023_1553_MOESM4_ESM.xlsx-detail-Unnamed_58
Caption: the infiltration of immune cells in the risk groups were then analyzed (Supplementary Table **S4**)  Supplementary Material 4
Genes (10): DLD, LPCAT2, PPARG, PLPP3, PLA2G15, TNFRSF1A, PLA2G4C, HSD17B6, HADHB, ACSL6

Column: 12920_2023_1553_MOESM4_ESM.xlsx-detail-Unnamed_59
Caption: the infiltration of immune cells in the risk groups were then analyzed (Supplementary Table **S4**)  Supplementary Material 4
Genes (9): TNFRSF1B, RXRA, PLA2G1B, DLST, DGAT1, ACSM3, ETNK2, INPP4A, AKR1C3

Column: 12920_2023_1553_MOESM4_ESM.xlsx-detail-Unnamed_60
Caption: the infiltration of immune cells in the risk groups were then analyzed (Supplementary Table **S4**)  Supplementary Material 4
Genes (10): TRAF2, PLA2G2A, RXRB, AGPAT5, JMJD7-PLA2G4B, INPP4B, ACSM6, DGKI, ECH1, CYP7B1

Column: 12920_2023_1553_MOESM4_ESM.xlsx-detail-Unnamed_61
Caption: the infiltration of immune cells in the risk groups were then analyzed (Supplementary Table **S4**)  Supplementary Material 4
Genes (9): ECHS1, ADIPOR2, CBR1, RXRG, ETNK1, LIPG, ACSS3, PLA2G2C, INPP5D

Column: 12920_2023_1553_MOESM4_ESM.xlsx-detail-Unnamed_62
Caption: the infiltration of immune cells in the risk groups were then analyzed (Supplementary Table **S4**)  Supplementary Material 4
Genes (9): ACSBG2, CBR3, ECI1, INPP5E, AGK, LPIN2, GPCPD1, PLA2G2D, SCD

Column: 12920_2023_1553_MOESM4_ESM.xlsx-detail-Unnamed_63
Caption: the infiltration of immune cells in the risk groups were then analyzed (Supplementary Table **S4**)  Supplementary Material 4
Genes (8): INPP5F, IRS4, AGMO, PTGES, SCP2, AGPAT3, PLA2G2E, ECI2

Column: 12920_2023_1553_MOESM4_ESM.xlsx-detail-Unnamed_64
Caption: the infiltration of immune cells in the risk groups were then analyzed (Supplementary Table **S4**)  Supplementary Material 4
Genes (7): IKBKG, INPP5J, AGPAT4, PLA2G2F, EHHADH, PLIN4, AGPAT1

Column: 12920_2023_1553_MOESM4_ESM.xlsx-detail-Unnamed_65
Caption: the infiltration of immune cells in the risk groups were then analyzed (Supplementary Table **S4**)  Supplementary Material 4
Genes (7): INPP5K, ADPRM, PLA2G3, IRS2, UBC, AGPAT2, ELOVL5

Column: 12920_2023_1553_MOESM4_ESM.xlsx-detail-Unnamed_66
Caption: the infiltration of immune cells in the risk groups were then analyzed (Supplementary Table **S4**)  Supplementary Material 4
Genes (7): PLA2G4A, TRADD, AGPAT3, INPPL1, ENO2, CHPT1, UCP1

Column: 12920_2023_1553_MOESM4_ESM.xlsx-detail-Unnamed_67
Caption: the infiltration of immune cells in the risk groups were then analyzed (Supplementary Table **S4**)  Supplementary Material 4
Genes (7): LCLAT1, PLA2G4B, AGPAT4, SOCS3, ENO3, GPAM, SCD5

Column: 12920_2023_1553_MOESM4_ESM.xlsx-detail-Unnamed_68
Caption: the infiltration of immune cells in the risk groups were then analyzed (Supplementary Table **S4**)  Supplementary Material 4
Genes (7): ACSBG2, G6PC3, AGPAT5, PCYT2, EPHX1, LIPH, PLA2G4E

Column: 12920_2023_1553_MOESM4_ESM.xlsx-detail-Unnamed_69
Caption: the infiltration of immune cells in the risk groups were then analyzed (Supplementary Table **S4**)  Supplementary Material 4
Genes (7): LIPI, ADIPOQ, PLA2G2F, AGPS, ERP29, PLA2G5, ACOX2

Column: 12920_2023_1553_MOESM4_ESM.xlsx-detail-Unnamed_70
Caption: the infiltration of immune cells in the risk groups were then analyzed (Supplementary Table **S4**)  Supplementary Material 4
Genes (7): AGT, ETNPPL, CD36, LPCAT1, ACOX3, ETFDH, PLA2G6

Column: 12920_2023_1553_MOESM4_ESM.xlsx-detail-Unnamed_71
Caption: the infiltration of immune cells in the risk groups were then analyzed (Supplementary Table **S4**)  Supplementary Material 4
Genes (6): FABP1, PLD1, LPCAT2, LPIN3, ADIPOQ, AHR

Column: 12920_2023_1553_MOESM4_ESM.xlsx-detail-Unnamed_72
Caption: the infiltration of immune cells in the risk groups were then analyzed (Supplementary Table **S4**)  Supplementary Material 4
Genes (5): AHRR, LPCAT3, FABP2, PLD2, FADS2

Column: 12920_2023_1553_MOESM4_ESM.xlsx-detail-Unnamed_73
Caption: the infiltration of immune cells in the risk groups were then analyzed (Supplementary Table **S4**)  Supplementary Material 4
Genes (6): CD36, AKR1B1, MBOAT7, LPCAT4, FASN, PLPP1

Column: 12920_2023_1553_MOESM4_ESM.xlsx-detail-Unnamed_74
Caption: the infiltration of immune cells in the risk groups were then analyzed (Supplementary Table **S4**)  Supplementary Material 4
Genes (5): LPGAT1, AKR1B15, FH, LPCAT1, PLPP2

Column: 12920_2023_1553_MOESM4_ESM.xlsx-detail-Unnamed_75
Caption: the infiltration of immune cells in the risk groups were then analyzed (Supplementary Table **S4**)  Supplementary Material 4
Genes (5): FMO1, LPIN1, PLPP3, PTDSS2, AKR1C1

Column: 12920_2023_1553_MOESM4_ESM.xlsx-detail-Unnamed_76
Caption: the infiltration of immune cells in the risk groups were then analyzed (Supplementary Table **S4**)  Supplementary Material 4
Genes (5): PTDSS1, PLA2G12A, AKR1C2, G0S2, LPIN2

Column: 12920_2023_1553_MOESM4_ESM.xlsx-detail-Unnamed_77
Caption: the infiltration of immune cells in the risk groups were then analyzed (Supplementary Table **S4**)  Supplementary Material 4
Genes (5): LPIN3, AKR1C3, GABARAPL1, PTDSS2, PLA2G6
